Paper: PMC12321404
Gene lists read by software from the paper's tables and supplementary files (Rummagene). Names were converted to human gene symbols, whatever the organism studied; row order is not kept.

Column: jci-135-186599-s062.pdf-0-ADAM9
Genes (62): TFRC, ERBB3, CLDN18, PSCA, CD46, CD70, SLC44A4, CD22, EFNA4, EPHA2, CD83, CA9, PTK7, FN1, LRRC15, DLL3, SSTR2, TYRP1, FGFR3, EPCAM, ERBB2, LY75, MSLN, ROBO1, ALCAM, ITGB6, NECTIN4, TNC, TNFRSF8, NCAM1, SLC39A6, GUCY2C, MAGEA3, ROR1, CXCR4, CA6, TPBG, SLC34A2, CD274, F3, PROM1, GPNMB, ISG20, STEAP1, TACSTD2, MUC16, CDH6, MUC1, CD276, GPA33, CLDN6, TNFRSF9, ROR2, AXL, FAP, EPHA5, EGFR, ENPP3, VTCN1, SEZ6, MET, CD38

Column: jci-135-186599-s062.pdf-1-SNAP25
Genes (39): GABBR2, FASN, OPRD1, ATP1A3, STEAP1, EPHB1, RIPK2, ALK, PPP3CA, PRKCD, DHRS7, NCAM1, CAMKK2, ICAM3, ADRB2, DRD2, PPIB, HDAC7, GRM2, AR, CHRNB2, EIF2AK4, AMD1, NPC1L1, CA9, KCNK9, ITGB5, SLC44A4, SCN3A, CCND1, CHRNA3, LTBR, GRIK3, TUBB2B, FOLH1, KCNK10, KIT, SLC22A5, MAST1

Column: jci-135-186599-s062.pdf-1-CEACAM5
Genes (38): FKBP5, ALDH6A1, CYP2C19, TRPV3, PLA2G7, CA9, LAMB3, HSD11B1, MMP17, SLC47A1, PAK4, GHRHR, ABCC3, SCTR, CES1, SLC44A4, MET, PCSK9, CDK19, FKBP4, SULT1E1, ABCC4, STEAP1, FASN, MTTP, FOLH1, HNF4A, MMP7, BMPR1B, PPP3CA, AMD1, ABCB11, ADRB2, AR, ABCC2, CHRNA2, CAMKK2, PON3

Column: jci-135-186599-s062.pdf-1-CHRNB2
Genes (27): IRAK4, TNFRSF12A, DDC, GHRHR, SULT4A1, VIM, PRKD3, SNAP25, FMO4, CD55, IL18, HRH3, ATP1A3, TNFRSF10A, CTSB, BRSK2, ERBB3, BTK, IKBKE, ABCC8, MAST1, CACNA1B, MYT1, CTSS, DRD2, CAMK2B, IL15

Column: jci-135-186599-s062.pdf-2-ZDHHC22
Genes (37): TMPRSS2, ACP3, ABCC4, SLC12A8, CHRNA3, L1CAM, PRLHR, NRCAM, EMB, APLP2, PTPRN, APLP1, NCAM1, DLL3, SLC44A4, KCNK9, CANT1, CHRNA2, SLC39A6, KCNH5, TSPAN1, TACSTD2, ATP1A3, LRP2, SYT4, DRD2, KIT, GPR160, CA9, STEAP1, BCAM, SLC2A12, FOLH1, CHRNA9, DISP2, STEAP2, INSRR

Column: jci-135-186599-s062.pdf-2-CEACAM5
Genes (28): GPR160, CA9, CEACAM6, FOLH1, ATP1A3, SLC44A4, STEAP1, MET, HSD17B2, ANXA13, ADA, PMEPA1, CHRNA2, SERPINA5, CLDN3, TMPRSS6, BMPR1B, STEAP2, HEPACAM, CANT1, VTCN1, CRIPTO, TM4SF4, MUC16, TMPRSS2, ACP3, SLC34A2, TRPM4

Column: jci-135-186599-s062.pdf-2-SYT4
Genes (34): CD63, EPHA8, MMP14, UNC5A, PLEK2, DISP3, SLC18A1, CELSR1, TNFRSF9, PRLHR, BACE2, MMP24, SLC6A17, NCKAP1L, ZDHHC22, GPM6B, APLP1, PLPPR1, CACNG4, ASTN2, LAIR1, SLC1A3, ATP1A3, TMEM37, INSRR, MEGF11, LY75, LILRB4, PTPRN2, GPR137B, DISP2, L1CAM, SCNN1A, DRD2

Column: jci-135-186599-s063.xlsx-Supplementary_Table_2-Supplementary_Table_2_Antibodies_used_for_immunohistochemistry
Genes (6): FOXA2, ASCL1, AR, SYP, NKX3-1, INSM1

Column: jci-135-186599-s064.xlsx-Figure_3E-Feature; jci-135-186599-s064.xlsx-Figure_3G-Feature
Genes (5): TP53, PTEN, BRCA2, AR, RB1
